Paper: PMC12402127
Gene lists read by software from the paper's tables and supplementary files (Rummagene). Names were converted to human gene symbols, whatever the organism studied; row order is not kept.

Column: 41431_2025_1883_MOESM3_ESM.xlsx-Table_S2-Unnamed_9
Genes (5): ARHGAP39 EPPK1 JRK TOP1MT ZC3H3
